Paper: PMC11626976
Source: Rummagene, which extracts columns of genes from supplementary tables. Genes are given as human symbols even where the study used another organism, and not in the table's order.

Column: dddt-18-5615.nxml-Table_2-Gene
Genes (31): TRIM39, TRIM54, TRIM37, TRIM21, TRIM65, TRIM23, TRIM52, TRIM44, TRIM31, TRIM24, TRIM40, TRIM28, TRIM3, TRIM16, TRIM66, TRIM14, TRIM55, TRIM27, TRIM50, TRIM59, TRIM6, TRIM32, TRIM68, TRIM29, TRIM47, TRIM25, TRIM58, TRIM15, TRIM8, TRIM11, TRIM67

Column: dddt-18-5615.nxml-Table_3-Gene
Genes (8): TRIM16, TRIM8, TRIM29, TRIM44, TRIM24, TRIM14, TRIM3, TRIM11
